Paper: PMC4083117 (part 2 of 2)
Gene lists read by software from the paper's tables and supplementary files (Rummagene). Names were converted to human gene symbols, whatever the organism studied; row order is not kept.

Column: supp_M113.037176_mcp.M113.037176-2.xlsx-supplemental_Table_S1-Unnamed_137
Caption: Supplemental Data
Genes (8): DDX47, HLA-DMA, INHBA, KLK7, KRT15, NFIB, SNX10, SPIB

Column: supp_M113.037176_mcp.M113.037176-2.xlsx-supplemental_Table_S1-Unnamed_138
Caption: Supplemental Data
Genes (8): GPR171, HLA-DMB, INHBB, KLK6, KRT16, NFIL3, NUSAP1, TFAP2B

Column: supp_M113.037176_mcp.M113.037176-2.xlsx-supplemental_Table_S1-Unnamed_139
Caption: Supplemental Data
Genes (8): AR, ATP1B1, GZMH, HLA-DPA1, HTRA1, KRT17, NR2F2, WAC

Column: supp_M113.037176_mcp.M113.037176-2.xlsx-supplemental_Table_S1-Unnamed_140
Caption: Supplemental Data
Genes (8): BMAL2, GZMA, HLA-DRA, ITGB5, KRT19, NOTCH1, PDE4B, TGFBR3

Column: supp_M113.037176_mcp.M113.037176-2.xlsx-supplemental_Table_S1-Unnamed_141
Caption: Supplemental Data
Genes (7): ANAPC5, GZMB, ITGB6, KRT81, PBX1, PSPH, TSPAN8

Column: supp_M113.037176_mcp.M113.037176-2.xlsx-supplemental_Table_S1-Unnamed_142
Caption: Supplemental Data
Genes (8): ACTG2, ANOS1, GZMK, HLA-E, LAMA4, MTERF3, RNF138, S100A14

Column: supp_M113.037176_mcp.M113.037176-2.xlsx-supplemental_Table_S1-Unnamed_143
Caption: Supplemental Data
Genes (8): DTL, HCK, HLA-F, LAMB1, LAP3, MAST4, SLC24A3, TRPS1

Column: supp_M113.037176_mcp.M113.037176-2.xlsx-supplemental_Table_S1-Unnamed_144
Caption: Supplemental Data
Genes (8): FOXA1, HCLS1, KCNMA1, LAMB2, PTPRG, UCHL1, VGLL1, WBP11

Column: supp_M113.037176_mcp.M113.037176-2.xlsx-supplemental_Table_S1-Unnamed_145
Caption: Supplemental Data
Genes (7): GTSE1, HOXA9, KRT5, LAMB3, NCKAP1L, RARRES1, UGT8

Column: supp_M113.037176_mcp.M113.037176-2.xlsx-supplemental_Table_S1-Unnamed_146
Caption: Supplemental Data
Genes (8): DTL, HLA-B, HPCAL1, KRT14, LAMC2, PFDN2, RARRES2, XBP1

Column: supp_M113.037176_mcp.M113.037176-2.xlsx-supplemental_Table_S1-Unnamed_147
Caption: Supplemental Data
Genes (8): CA8, CYB5R2, HLA-C, HPGD, LAMA3, LOXL2, RBP1, SERPINB5

Column: supp_M113.037176_mcp.M113.037176-2.xlsx-supplemental_Table_S1-Unnamed_148
Caption: Supplemental Data
Genes (8): GPRC5B, HLA-DMA, HSD17B2, LAMB3, LPP, PKP1, S100A2, ZBTB16

Column: supp_M113.037176_mcp.M113.037176-2.xlsx-supplemental_Table_S1-Unnamed_149
Caption: Supplemental Data
Genes (7): BCL11A, BIRC3, CXCR4, HLA-DMB, LBP, LRP6, S100A6

Column: supp_M113.037176_mcp.M113.037176-2.xlsx-supplemental_Table_S1-Unnamed_150
Caption: Supplemental Data
Genes (8): CALML5, CLMN, HLA-DOB, HSPA4, LGALS7, LTBP2, PMAIP1, S100A7

Column: supp_M113.037176_mcp.M113.037176-2.xlsx-supplemental_Table_S1-Unnamed_151
Caption: Supplemental Data
Genes (8): FXYD6, HLA-DPA1, ICAM1, LGALS8, S100A8, SERPINB5, TM4SF1, VASH2

Column: supp_M113.037176_mcp.M113.037176-2.xlsx-supplemental_Table_S1-Unnamed_152
Caption: Supplemental Data
Genes (8): BCL11A, EFHD1, HLA-DRA, ICAM3, LOXL1, PODXL, S100A9, SMAD7

Column: supp_M113.037176_mcp.M113.037176-2.xlsx-supplemental_Table_S1-Unnamed_153
Caption: Supplemental Data
Genes (7): FAM117A, IRF8, LTBP2, MAP2, PLEKHA5, PLK1, S100A10

Column: supp_M113.037176_mcp.M113.037176-2.xlsx-supplemental_Table_S1-Unnamed_154
Caption: Supplemental Data
Genes (8): AKAP1, BRINP3, HLA-E, MAGEA3, MCAM, PIMREG, PMP22, S100A11

Column: supp_M113.037176_mcp.M113.037176-2.xlsx-supplemental_Table_S1-Unnamed_155
Caption: Supplemental Data
Genes (7): H2BC12L, HLA-F, MAGEA6, MDFI, MIA, PUS7, S100P

Column: supp_M113.037176_mcp.M113.037176-2.xlsx-supplemental_Table_S1-Unnamed_156
Caption: Supplemental Data
Genes (8): APOC1, CAPN6, CFB, HLA-G, MAGEA12, MEF2A, MOCOS, POU2AF1

Column: supp_M113.037176_mcp.M113.037176-2.xlsx-supplemental_Table_S1-Unnamed_157
Caption: Supplemental Data
Genes (7): ATXN1, BIRC3, EXOSC4, IFI16, MAOA, MFAP2, SUSD4

Column: supp_M113.037176_mcp.M113.037176-2.xlsx-supplemental_Table_S1-Unnamed_158
Caption: Supplemental Data
Genes (7): BSPRY, CEP55, DNAJA1, IFI27, MATN2, MFGE8, SERPINB3

Column: supp_M113.037176_mcp.M113.037176-2.xlsx-supplemental_Table_S1-Unnamed_159
Caption: Supplemental Data
Genes (8): ESRP1, H4C8, ICAM1, IFI35, MEST, MGP, SCNN1A, SEC61A2

Column: supp_M113.037176_mcp.M113.037176-2.xlsx-supplemental_Table_S1-Unnamed_160
Caption: Supplemental Data
Genes (8): CCDC91, DRC9, ICAM2, MID1, RPP25, SCGB2A1, SDC1, SP110

Column: supp_M113.037176_mcp.M113.037176-2.xlsx-supplemental_Table_S1-Unnamed_161
Caption: Supplemental Data
Genes (8): CXCL12, HEATR1, ICAM3, IFIT2, LARP6, MMP7, SCGB2A2, SORBS2

Column: supp_M113.037176_mcp.M113.037176-2.xlsx-supplemental_Table_S1-Unnamed_162
Caption: Supplemental Data
Genes (8): AGPAT5, CDCA8, IFIT1, IRF8, LMO4, MME, MXRA7, PERP

Column: supp_M113.037176_mcp.M113.037176-2.xlsx-supplemental_Table_S1-Unnamed_163
Caption: Supplemental Data
Genes (7): IFIT3, KCNK5, LRRC8D, MCM10, MMP2, MT1E, SLPI

Column: supp_M113.037176_mcp.M113.037176-2.xlsx-supplemental_Table_S1-Unnamed_164
Caption: Supplemental Data
Genes (8): APOC1, APOE, CEP55, IL17RB, IRS2, MMP3, MYH10, SOX11

Column: supp_M113.037176_mcp.M113.037176-2.xlsx-supplemental_Table_S1-Unnamed_165
Caption: Supplemental Data
Genes (7): IFI16, MARCO, MMP13, MYLK, SPARC, STEAP3, WDR12

Column: supp_M113.037176_mcp.M113.037176-2.xlsx-supplemental_Table_S1-Unnamed_166
Caption: Supplemental Data
Genes (7): CBS, IFI27, MCM10, MYO1B, NEDD9, PBK, SPP1

Column: supp_M113.037176_mcp.M113.037176-2.xlsx-supplemental_Table_S1-Unnamed_167
Caption: Supplemental Data
Genes (7): CMAS, DHTKD1, DLK1, IFI35, MT1M, NFIB, STC1

Column: supp_M113.037176_mcp.M113.037176-2.xlsx-supplemental_Table_S1-Unnamed_168
Caption: Supplemental Data
Genes (8): JCHAIN, KLHL7, MT1X, NID1, SGCE, SLC39A4, SP110, TCN1

Column: supp_M113.037176_mcp.M113.037176-2.xlsx-supplemental_Table_S1-Unnamed_169
Caption: Supplemental Data
Genes (7): BMAL2, CLDN10, DOK5, DYNLT3, IFIT2, MYBPC1, NNMT

Column: supp_M113.037176_mcp.M113.037176-2.xlsx-supplemental_Table_S1-Unnamed_170
Caption: Supplemental Data
Genes (8): CEACAM6, IFIT1, IGL, KIF15, NPR3, PRKDC, TDO2, TSPOAP1

Column: supp_M113.037176_mcp.M113.037176-2.xlsx-supplemental_Table_S1-Unnamed_171
Caption: Supplemental Data
Genes (8): CHPT1, FAS, IFIT3, MS4A1, NDN, NPY1R, PRKX, TGFBI

Column: supp_M113.037176_mcp.M113.037176-2.xlsx-supplemental_Table_S1-Unnamed_172
Caption: Supplemental Data
Genes (8): ACTR3B, ADIPOQ, AZGP1, IFNG, IL1RN, NEFH, NOX4, THBS2

Column: supp_M113.037176_mcp.M113.037176-2.xlsx-supplemental_Table_S1-Unnamed_173
Caption: Supplemental Data
Genes (8): APOE, IL2RB, MUC16, NINJ2, PAM, POGK, PRPSAP1, TPBG

Column: supp_M113.037176_mcp.M113.037176-2.xlsx-supplemental_Table_S1-Unnamed_174
Caption: Supplemental Data
Genes (7): CHST2, IL2RG, NNMT, PHLDA2, PLEKHB1, PRSS8, RASL12

Column: supp_M113.037176_mcp.M113.037176-2.xlsx-supplemental_Table_S1-Unnamed_175
Caption: Supplemental Data
Genes (7): AMOTL2, ATP2B1, IL7R, SCARB1, SINHCAF, SLAMF8, UPP1

Column: supp_M113.037176_mcp.M113.037176-2.xlsx-supplemental_Table_S1-Unnamed_176
Caption: Supplemental Data
Genes (6): GABBR2, IL10RA, NTRK2, PSMB8, VGLL1, WNT5A

Column: supp_M113.037176_mcp.M113.037176-2.xlsx-supplemental_Table_S1-Unnamed_177
Caption: Supplemental Data
Genes (8): ENPP1, IL13RA1, JCHAIN, NFE2L3, NR4A2, PSMB9, RBBP8, ZIC1

Column: supp_M113.037176_mcp.M113.037176-2.xlsx-supplemental_Table_S1-Unnamed_178
Caption: Supplemental Data
Genes (7): CA12, CD79A, IL15, PFN2, PLAAT1, RBP1, TNFRSF11B

Column: supp_M113.037176_mcp.M113.037176-2.xlsx-supplemental_Table_S1-Unnamed_179
Caption: Supplemental Data
Genes (8): ACTR3B, IGL, IL15RA, ORM1, PXDN, RFC3, SERPINB5, TOX

Column: supp_M113.037176_mcp.M113.037176-2.xlsx-supplemental_Table_S1-Unnamed_180
Caption: Supplemental Data
Genes (8): ADGRG6, CXCL10, FAS, MALL, MFAP3L, NOX4, RFC4, SERPINE2

Column: supp_M113.037176_mcp.M113.037176-2.xlsx-supplemental_Table_S1-Unnamed_181
Caption: Supplemental Data
Genes (7): BCL11A, FASLG, IRF1, IRX4, RFC5, TTYH1, TUSC3

Column: supp_M113.037176_mcp.M113.037176-2.xlsx-supplemental_Table_S1-Unnamed_182
Caption: Supplemental Data
Genes (7): IL2RB, IRF4, NDRG2, PCDH7, PLOD1, TGIF2, WLS

Column: supp_M113.037176_mcp.M113.037176-2.xlsx-supplemental_Table_S1-Unnamed_183
Caption: Supplemental Data
Genes (6): IL2RG, IRF7, PCP4, PLOD2, PTK2, ROBO1

Column: supp_M113.037176_mcp.M113.037176-2.xlsx-supplemental_Table_S1-Unnamed_184
Caption: Supplemental Data
Genes (7): IL6ST, ISG20, MFAP5, NCAPG, NRN1, PLEKHB1, PLS3

Column: supp_M113.037176_mcp.M113.037176-2.xlsx-supplemental_Table_S1-Unnamed_185
Caption: Supplemental Data
Genes (7): IL7R, ITGA4, LIMA1, PMP22, RRAGD, SLC2A10, TFB2M

Column: supp_M113.037176_mcp.M113.037176-2.xlsx-supplemental_Table_S1-Unnamed_186
Caption: Supplemental Data
Genes (7): FXYD6, IL10RA, ITGAL, NRIP1, PDGFRL, RAB4A, SFRP1

Column: supp_M113.037176_mcp.M113.037176-2.xlsx-supplemental_Table_S1-Unnamed_187
Caption: Supplemental Data
Genes (7): CRISPLD2, IL15, ITGAM, MXRA8, PEG3, RAD21, STIL

Column: supp_M113.037176_mcp.M113.037176-2.xlsx-supplemental_Table_S1-Unnamed_188
Caption: Supplemental Data
Genes (7): ASPN, BBOX1, GALNT7, IL15RA, ITGB2, MRPL34, RGS10

Column: supp_M113.037176_mcp.M113.037176-2.xlsx-supplemental_Table_S1-Unnamed_189
Caption: Supplemental Data
Genes (7): IL16, ITK, MRPL9, PI3, RRM2, TUBB6, ZNF532

Column: supp_M113.037176_mcp.M113.037176-2.xlsx-supplemental_Table_S1-Unnamed_190
Caption: Supplemental Data
Genes (7): CAV1, ITPR1, PRELP, RSU1, SERPINB6, SKP2, TNFRSF9

Column: supp_M113.037176_mcp.M113.037176-2.xlsx-supplemental_Table_S1-Unnamed_191
Caption: Supplemental Data
Genes (7): CAV2, DOK5, IL18, IVD, PIK3R1, S100A1, SLC6A8

Column: supp_M113.037176_mcp.M113.037176-2.xlsx-supplemental_Table_S1-Unnamed_192
Caption: Supplemental Data
Genes (7): AKR1C3, CXCL10, JAK2, PIP, S100P, SLC16A1, ZNF395

Column: supp_M113.037176_mcp.M113.037176-2.xlsx-supplemental_Table_S1-Unnamed_193
Caption: Supplemental Data
Genes (7): CCL2, HTRA1, INPP5D, KLRB1, PLA2G2A, SOX9, TNFSF10

Column: supp_M113.037176_mcp.M113.037176-2.xlsx-supplemental_Table_S1-Unnamed_194
Caption: Supplemental Data
Genes (7): CCL5, CHPT1, IER3, IRF1, L1CAM, PLAT, SOX10

Column: supp_M113.037176_mcp.M113.037176-2.xlsx-supplemental_Table_S1-Unnamed_195
Caption: Supplemental Data
Genes (7): ACTR3B, CCL8, IRF4, LAG3, P4HA2, PLAU, SSB

Column: supp_M113.037176_mcp.M113.037176-2.xlsx-supplemental_Table_S1-Unnamed_196
Caption: Supplemental Data
Genes (7): CEMIP, CXCL11, GPRC5A, IL20RA, IRF7, LBP, SSRP1

Column: supp_M113.037176_mcp.M113.037176-2.xlsx-supplemental_Table_S1-Unnamed_197
Caption: Supplemental Data
Genes (7): GPR87, ISG20, LCK, RCN3, RSAD2, SECTM1, TAF5

Column: supp_M113.037176_mcp.M113.037176-2.xlsx-supplemental_Table_S1-Unnamed_198
Caption: Supplemental Data
Genes (7): BUB1, ITGA4, LCN2, PON3, RTP4, TP53I3, TTYH1

Column: supp_M113.037176_mcp.M113.037176-2.xlsx-supplemental_Table_S1-Unnamed_199
Caption: Supplemental Data
Genes (7): CLCA2, IFIH1, ITGAL, LCP2, PLEKHA5, SLC24A3, TEAD4

Column: supp_M113.037176_mcp.M113.037176-2.xlsx-supplemental_Table_S1-Unnamed_200
Caption: Supplemental Data
Genes (7): BUB1B, ITGAM, LGALS2, NDRG2, NUAK1, SET, UGT2B28

Column: supp_M113.037176_mcp.M113.037176-2.xlsx-supplemental_Table_S1-Unnamed_201
Caption: Supplemental Data
Genes (6): ITGB2, LGALS3BP, MXRA8, PTK7, SFRP1, TFAM

Column: supp_M113.037176_mcp.M113.037176-2.xlsx-supplemental_Table_S1-Unnamed_202
Caption: Supplemental Data
Genes (6): CROT, ITGB7, LGALS9, PTX3, TMPO, TMPRSS3

Column: supp_M113.037176_mcp.M113.037176-2.xlsx-supplemental_Table_S1-Unnamed_203
Caption: Supplemental Data
Genes (6): ASPN, ITK, PLEKHB1, RHOH, SIX3, TOP2A

Column: supp_M113.037176_mcp.M113.037176-2.xlsx-supplemental_Table_S1-Unnamed_204
Caption: Supplemental Data
Genes (6): ACTA2, ITPR1, JMJD4, LTB, SIDT1, TTK

Column: supp_M113.037176_mcp.M113.037176-2.xlsx-supplemental_Table_S1-Unnamed_205
Caption: Supplemental Data
Genes (6): CCND1, IVD, LYN, PALMD, TULP3, ZBTB10

Column: supp_M113.037176_mcp.M113.037176-2.xlsx-supplemental_Table_S1-Unnamed_206
Caption: Supplemental Data
Genes (6): JAK2, ODAM, RGS2, SH2D1A, SOD2, TYMS

Column: supp_M113.037176_mcp.M113.037176-2.xlsx-supplemental_Table_S1-Unnamed_207
Caption: Supplemental Data
Genes (6): KLRB1, MAGEA3, S100A1, SOX4, TMEM45A, UCHL1

Column: supp_M113.037176_mcp.M113.037176-2.xlsx-supplemental_Table_S1-Unnamed_208
Caption: Supplemental Data
Genes (5): MAGEA6, S100A6, SOX10, TRIM68, UCK2

Column: supp_M113.037176_mcp.M113.037176-2.xlsx-supplemental_Table_S1-Unnamed_209
Caption: Supplemental Data
Genes (6): GALNT10, LAG3, S100A13, SQLE, STS, ZIC1

Column: supp_M113.037176_mcp.M113.037176-2.xlsx-supplemental_Table_S1-Unnamed_210
Caption: Supplemental Data
Genes (6): ART3, LAIR1, PDGFC, S100P, ST13, ZNF3

Column: supp_M113.037176_mcp.M113.037176-2.xlsx-supplemental_Table_S1-Unnamed_211
Caption: Supplemental Data
Genes (6): BGN, LCK, ME1, PROS1, STK3, ZNF195

Column: supp_M113.037176_mcp.M113.037176-2.xlsx-supplemental_Table_S1-Unnamed_212
Caption: Supplemental Data
Genes (6): BST2, KLK7, LCP1, SCGB2A1, SDC2, ZNF232

Column: supp_M113.037176_mcp.M113.037176-2.xlsx-supplemental_Table_S1-Unnamed_213
Caption: Supplemental Data
Genes (6): CXCR4, DNAJC12, LCP2, MAGEF1, SCGB2A2, TAF2

Column: supp_M113.037176_mcp.M113.037176-2.xlsx-supplemental_Table_S1-Unnamed_214
Caption: Supplemental Data
Genes (6): CXCL9, HTRA1, LDHB, LRFN4, SFRP1, TAP1

Column: supp_M113.037176_mcp.M113.037176-2.xlsx-supplemental_Table_S1-Unnamed_215
Caption: Supplemental Data
Genes (6): COXFA4L2, GALNT14, LGALS2, MMP1, PDLIM2, TBL1X

Column: supp_M113.037176_mcp.M113.037176-2.xlsx-supplemental_Table_S1-Unnamed_216
Caption: Supplemental Data
Genes (6): BMAL2, BUB1, CREB3L2, LGALS3BP, MMP12, OGFRL1

Column: supp_M113.037176_mcp.M113.037176-2.xlsx-supplemental_Table_S1-Unnamed_217
Caption: Supplemental Data
Genes (6): BUB1B, LGALS9, MNDA, NT5DC2, OLFML3, VTCN1

Column: supp_M113.037176_mcp.M113.037176-2.xlsx-supplemental_Table_S1-Unnamed_218
Caption: Supplemental Data
Genes (6): AKR1B10, ARHGDIB, MYO1F, NARS2, SLC2A1, TFAP2C

Column: supp_M113.037176_mcp.M113.037176-2.xlsx-supplemental_Table_S1-Unnamed_219
Caption: Supplemental Data
Genes (6): ANKMY2, MX1, RHOH, SMTN, TFRC, TUSC3

Column: supp_M113.037176_mcp.M113.037176-2.xlsx-supplemental_Table_S1-Unnamed_220
Caption: Supplemental Data
Genes (6): FHOD3, IRAG2, MYB, PSPH, SNAI2, TGFBR3

Column: supp_M113.037176_mcp.M113.037176-2.xlsx-supplemental_Table_S1-Unnamed_221
Caption: Supplemental Data
Genes (6): CLK4, LSP1, MYBPC1, PUS1, SOX4, TP53

Column: supp_M113.037176_mcp.M113.037176-2.xlsx-supplemental_Table_S1-Unnamed_222
Caption: Supplemental Data
Genes (6): CEACAM6, LTB, MLF2, PTGS2, SOX9, TP53BP2

Column: supp_M113.037176_mcp.M113.037176-2.xlsx-supplemental_Table_S1-Unnamed_223
Caption: Supplemental Data
Genes (6): LY6E, MTUS1, NCF2, SLC7A5, SOX10, TPD52

Column: supp_M113.037176_mcp.M113.037176-2.xlsx-supplemental_Table_S1-Unnamed_224
Caption: Supplemental Data
Genes (6): ACTG2, ANP32E, ELAPOR1, LY75, NCF4, SPARC

Column: supp_M113.037176_mcp.M113.037176-2.xlsx-supplemental_Table_S1-Unnamed_225
Caption: Supplemental Data
Genes (6): GIMAP6, LYN, PTN, SPOCK1, TRPS1, ZNF239

Column: supp_M113.037176_mcp.M113.037176-2.xlsx-supplemental_Table_S1-Unnamed_226
Caption: Supplemental Data
Genes (6): ATOX1, MIA, SCUBE2, SH2D1A, SPP1, TTK

Column: supp_M113.037176_mcp.M113.037176-2.xlsx-supplemental_Table_S1-Unnamed_227
Caption: Supplemental Data
Genes (6): MBNL1, NELL2, PTX3, SEH1L, TAGLN, TYMS

Column: supp_M113.037176_mcp.M113.037176-2.xlsx-supplemental_Table_S1-Unnamed_228
Caption: Supplemental Data
Genes (6): ACE2, CAPN6, KLF5, MCL1, NFIL3, UGP2

Column: supp_M113.037176_mcp.M113.037176-2.xlsx-supplemental_Table_S1-Unnamed_229
Caption: Supplemental Data
Genes (6): CDC7, MFNG, NKG7, RBP1, TBX3, UGT8

Column: supp_M113.037176_mcp.M113.037176-2.xlsx-supplemental_Table_S1-Unnamed_230
Caption: Supplemental Data
Genes (6): CCND1, CIITA, FZD7, NUP98, TFAP2C, USP1

Column: supp_M113.037176_mcp.M113.037176-2.xlsx-supplemental_Table_S1-Unnamed_231
Caption: Supplemental Data
Genes (6): MICB, OAS1, RBP4, TCF7L1, TGFB1I1, YWHAZ

Column: supp_M113.037176_mcp.M113.037176-2.xlsx-supplemental_Table_S1-Unnamed_232
Caption: Supplemental Data
Genes (6): BCL2, CDCA3, CXCL9, OAS2, THBS1, ZIC1

Column: supp_M113.037176_mcp.M113.037176-2.xlsx-supplemental_Table_S1-Unnamed_233
Caption: Supplemental Data
Genes (6): DEK, H4C3, MMP7, OAS3, RGS4, THBS2

Column: supp_M113.037176_mcp.M113.037176-2.xlsx-supplemental_Table_S1-Unnamed_234
Caption: Supplemental Data
Genes (6): CALB2, DRC9, MMP9, OLR1, ROBO1, TIMP3

Column: supp_M113.037176_mcp.M113.037176-2.xlsx-supplemental_Table_S1-Unnamed_235
Caption: Supplemental Data
Genes (6): MMP12, RAD54L, S100A2, SLC52A2, TNFRSF11B, TNS1

Column: supp_M113.037176_mcp.M113.037176-2.xlsx-supplemental_Table_S1-Unnamed_236
Caption: Supplemental Data
Genes (6): LMNB2, MNDA, ORM1, PGBD5, S100A7, TOP2A

Column: supp_M113.037176_mcp.M113.037176-2.xlsx-supplemental_Table_S1-Unnamed_237
Caption: Supplemental Data
Genes (6): IL21R, MYO1F, S100A8, TPM2, VTCN1, YBX3

Column: supp_M113.037176_mcp.M113.037176-2.xlsx-supplemental_Table_S1-Unnamed_238
Caption: Supplemental Data
Genes (6): ACTG2, CLEC4A, LMO4, MX1, S100A9, ZFAND1

Column: supp_M113.037176_mcp.M113.037176-2.xlsx-supplemental_Table_S1-Unnamed_239
Caption: Supplemental Data
Genes (6): CLEC11A, CLMN, MX2, TMED5, TRPS1, TSPYL5

Column: supp_M113.037176_mcp.M113.037176-2.xlsx-supplemental_Table_S1-Unnamed_240
Caption: Supplemental Data
Genes (6): CASK, EFHD1, LAP3, NCF2, SCML1, TTC3

Column: supp_M113.037176_mcp.M113.037176-2.xlsx-supplemental_Table_S1-Unnamed_241
Caption: Supplemental Data
Genes (6): APOL6, NCF4, SAR1B, SCNN1A, TMEFF1, UGT8

Column: supp_M113.037176_mcp.M113.037176-2.xlsx-supplemental_Table_S1-Unnamed_242
Caption: Supplemental Data
Genes (6): ANP32E, CCL20, DYRK4, HERC5, NCK1, USP1

Column: supp_M113.037176_mcp.M113.037176-2.xlsx-supplemental_Table_S1-Unnamed_243
Caption: Supplemental Data
Genes (6): CXCL5, GGH, GIMAP6, IER5, VIM, ZNF239

Column: supp_M113.037176_mcp.M113.037176-2.xlsx-supplemental_Table_S1-Unnamed_244
Caption: Supplemental Data
Genes (6): MIA, NFKB2, PROM1, SFRP4, SLC15A3, ZIC1

Column: supp_M113.037176_mcp.M113.037176-2.xlsx-supplemental_Table_S1-Unnamed_245
Caption: Supplemental Data
Genes (6): CCNA2, CHAF1B, NFKBIA, PLAC8, PXDN, SLC1A1

Column: supp_M113.037176_mcp.M113.037176-2.xlsx-supplemental_Table_S1-Unnamed_246
Caption: Supplemental Data
Genes (6): CAPG, CCNB1, MALL, MS4A4A, NFKBIE, SLPI

Column: supp_M113.037176_mcp.M113.037176-2.xlsx-supplemental_Table_S1-Unnamed_247
Caption: Supplemental Data
Genes (6): AACS, CDC7, NKG7, PDE4B, USP13, VTCN1

Column: supp_M113.037176_mcp.M113.037176-2.xlsx-supplemental_Table_S1-Unnamed_248
Caption: Supplemental Data
Genes (6): CCNB2, FZD6, IL23A, OAS1, TRAK2, TUSC3

Column: supp_M113.037176_mcp.M113.037176-2.xlsx-supplemental_Table_S1-Unnamed_249
Caption: Supplemental Data
Genes (6): BNIP3L, MFAP5, OAS2, OAZ3, PDCD5, TCF7L1

Column: supp_M113.037176_mcp.M113.037176-2.xlsx-supplemental_Table_S1-Unnamed_250
Caption: Supplemental Data
Genes (5): ACSL5, COL18A1, DST, EXO1, OAS3

Column: supp_M113.037176_mcp.M113.037176-2.xlsx-supplemental_Table_S1-Unnamed_251
Caption: Supplemental Data
Genes (6): ACTN4, AURKB, H2BC9, P2RX5, PEG3, SPOCK1

Column: supp_M113.037176_mcp.M113.037176-2.xlsx-supplemental_Table_S1-Unnamed_252
Caption: Supplemental Data
Genes (6): AKAP1, GALNT7, H2BC21, IL21R, PTTG1, TCN1

Column: supp_M113.037176_mcp.M113.037176-2.xlsx-supplemental_Table_S1-Unnamed_253
Caption: Supplemental Data
Genes (6): ADA2, ARHGEF3, MIA, POLDIP3, TF, TRIP13

Column: supp_M113.037176_mcp.M113.037176-2.xlsx-supplemental_Table_S1-Unnamed_254
Caption: Supplemental Data
Genes (6): FZD7, IL27RA, SERPINA1, SORBS2, TFAP2B, TRAT1

Column: supp_M113.037176_mcp.M113.037176-2.xlsx-supplemental_Table_S1-Unnamed_255
Caption: Supplemental Data
Genes (6): CLEC4A, KIF23, NR2F1, PI3, PSRC1, TMEM47

Column: supp_M113.037176_mcp.M113.037176-2.xlsx-supplemental_Table_S1-Unnamed_256
Caption: Supplemental Data
Genes (6): H2BC12, NFE2L3, SERPINB9, SRPX, TFF3, TVP23B

Column: supp_M113.037176_mcp.M113.037176-2.xlsx-supplemental_Table_S1-Unnamed_257
Caption: Supplemental Data
Genes (6): LAP3, NUP155, PIP, PIR, TGFA, TUBB6

Column: supp_M113.037176_mcp.M113.037176-2.xlsx-supplemental_Table_S1-Unnamed_258
Caption: Supplemental Data
Genes (6): PHF11, PLA2G2A, PPFIA4, TGFBI, TSPYL5, TTLL4

Column: supp_M113.037176_mcp.M113.037176-2.xlsx-supplemental_Table_S1-Unnamed_259
Caption: Supplemental Data
Genes (6): ACTL6A, ESPL1, HERC5, PLEK, THBS4, TSPYL5

Column: supp_M113.037176_mcp.M113.037176-2.xlsx-supplemental_Table_S1-Unnamed_260
Caption: Supplemental Data
Genes (6): JADE3, P2RY13, PDLIM4, PLPP2, SLC15A3, TSPAN8

Column: supp_M113.037176_mcp.M113.037176-2.xlsx-supplemental_Table_S1-Unnamed_261
Caption: Supplemental Data
Genes (6): CBS, FKBP11, GPR87, KCNK5, PCLAF, TNFAIP6

Column: supp_M113.037176_mcp.M113.037176-2.xlsx-supplemental_Table_S1-Unnamed_262
Caption: Supplemental Data
Genes (6): ACP5, CKAP5, CSAG2, IRS2, PLAC8, SAP30

Column: supp_M113.037176_mcp.M113.037176-2.xlsx-supplemental_Table_S1-Unnamed_263
Caption: Supplemental Data
Genes (6): ACTN1, GGH, MS4A4A, PON3, TOMM20, TWIST1

Column: supp_M113.037176_mcp.M113.037176-2.xlsx-supplemental_Table_S1-Unnamed_264
Caption: Supplemental Data
Genes (6): ARMCX2, COL14A1, CTNNAL1, POU2AF1, PROM1, TRPV2

Column: supp_M113.037176_mcp.M113.037176-2.xlsx-supplemental_Table_S1-Unnamed_266
Caption: Supplemental Data
Genes (6): IER3, MELK, PDE4B, SAMD9, SGCE, ZBTB16

Column: supp_M113.037176_mcp.M113.037176-2.xlsx-supplemental_Table_S1-Unnamed_267
Caption: Supplemental Data
Genes (6): CA12, EVL, GINS1, SELENBP1, SGCE, SIDT1

Column: supp_M113.037176_mcp.M113.037176-2.xlsx-supplemental_Table_S1-Unnamed_268
Caption: Supplemental Data
Genes (6): CDC20, GPRC5A, IL1R2, IL23A, PRC1, TENT5C

Column: supp_M113.037176_mcp.M113.037176-2.xlsx-supplemental_Table_S1-Unnamed_269
Caption: Supplemental Data
Genes (6): ARNT2, CCNE2, ENPP2, MLPH, ODAM, PAPSS1

Column: supp_M113.037176_mcp.M113.037176-2.xlsx-supplemental_Table_S1-Unnamed_270
Caption: Supplemental Data
Genes (6): ACSL5, HACD1, HERC6, NCAPD2, RNF128, RSAD2

Column: supp_M113.037176_mcp.M113.037176-2.xlsx-supplemental_Table_S1-Unnamed_271
Caption: Supplemental Data
Genes (6): ADGRG1, GALNT14, HACD1, KIF14, PECAM1, TAPBPL

Column: supp_M113.037176_mcp.M113.037176-2.xlsx-supplemental_Table_S1-Unnamed_272
Caption: Supplemental Data
Genes (6): ADA2, CHST3, IL32, PUM3, TFPI2, TMEM140

Column: supp_M113.037176_mcp.M113.037176-2.xlsx-supplemental_Table_S1-Unnamed_273
Caption: Supplemental Data
Genes (6): CASP8AP2, GIMAP4, MUC16, SCARB1, SERPINA1, TMC5

Column: supp_M113.037176_mcp.M113.037176-2.xlsx-supplemental_Table_S1-Unnamed_274
Caption: Supplemental Data
Genes (5): ARHGAP29, ARHGEF10, CYBRD1, GIMAP5, SERPINB9

Column: supp_M113.037176_mcp.M113.037176-2.xlsx-supplemental_Table_S1-Unnamed_275
Caption: Supplemental Data
Genes (5): APOBEC3B, PIK3CD, PRF1, VGLL4, WLS

Column: supp_M113.037176_mcp.M113.037176-2.xlsx-supplemental_Table_S1-Unnamed_276
Caption: Supplemental Data
Genes (5): ACP2, ARMCX2, DOCK10, FHOD3, ISG15

Column: supp_M113.037176_mcp.M113.037176-2.xlsx-supplemental_Table_S1-Unnamed_277
Caption: Supplemental Data
Genes (5): HEPH, MDC1, PDGFD, PLCG2, PRKACB

Column: supp_M113.037176_mcp.M113.037176-2.xlsx-supplemental_Table_S1-Unnamed_278
Caption: Supplemental Data
Genes (5): MFAP3L, MTSS1, PLEK, PRKCH, SLC44A4

Column: supp_M113.037176_mcp.M113.037176-2.xlsx-supplemental_Table_S1-Unnamed_279
Caption: Supplemental Data
Genes (5): EAF2, MFAP3L, MFAP5, MRC2, PLSCR1
